Paper: PMC13726027
Gene lists read by software from the paper's tables and supplementary files (Rummagene). Names were converted to human gene symbols, whatever the organism studied; row order is not kept.

Column: 12876_2026_5181_MOESM1_ESM.xlsx-Sheet1-Gene_Symbol
Genes (65): CARD8, MTOR, CASP8, NINJ1, IL18, GSDMC, CASP5, DDX3X, ZDHHC5, PYCARD, MAPK14, CHMP7, SIRT3, HMGB1, CASP7, TP53, HDAC2, GZMB, IRF1, TET2, CD274, MAP3K20, ATG5, GBP1, CASP1, FOXO3, TXNIP, SIRT1, DPP8, ZBP1, H2AX, IL1B, USP48, P2RX7, NLRP6, NEK7, ELAVL1, ZDHHC9, GSDMB, MLKL, CASP4, CGAS, TRIM21, BRD4, TRIM24, NLRP1, GZMA, AIM2, GSDME, STING1, NFE2L2, STAT3, METTL3, IFI27, JAK2, ELANE, CASP6, CASP3, AGER, DPP9, NLRP3, NLRC4, TLR4, GSDMD, GSDMA
